Source: Rummagene, which extracts columns of genes from supplementary tables. Genes are given as human symbols even where the study used another organism, and not in the table's order.

Genes (15): ATG12 KHDRBS3 KIAA0513 KLF9 MAP1A MSX2 PDK4 PHLDA1 SLC35C1 SPINK13 THY1 TSC22D1 TUBA3D TUBA3E UTS2B
Column: 13045_2017_462_MOESM1_ESM.xlsx-Additional_file_3A-SPRYD5
Caption: and published by the TCGA consortium [5] was downloaded from the TCGA data portal (https://tcga-data.nci.nih.gov/docs/publications/brca_20**1**)  Gene sets derived from T47D cells expressing WT PR and KR PR. These gene sets were used in the analysis described in Fig. 5c, d. (A) 16 genes were discovered to be highly upregulated by progestin in cells expressing KR PR, compared to WT PR. These genes were also not regulated by other PR ligands. (B) 101 genes were discovered to be highly upregulated by progestin in cells expressing WT PR, compared to KR PR. These genes were also not regulated by other PR ligands. (XLSX 28 kb)

Genes (97): ACOT6 ADARB1 ADGRA2 AEN ANKRD11 ARMC12 BDNF BICD2 C3orf70 CA12 CA4 CAMSAP1 CCND1 CEBPD CFAP20 CLCC1 CLDN8 CLPTM1L CMTM7 COPRS CSRNP1 EGFLAM EIF4A3 EP400 F3 FAM107B FAM43A FHL3 FJX1 FKBP5 FOXC1 GJB2 GOT1 GRB10 HSD11B2 IL20RA KBTBD11 KCNG1 KLF4 KRT73 MAFB MAT2A MMP25 MPHOSPH10 MSRB1 NDRG1 NET1 NFKBIA NPTX1 NTRK1 OTULINL PACSIN1 PDK4 PDXP PFKFB3 PHACTR3 PIM2 PPP1R14C PRICKLE1 PRKAB2 RAB11FIP1 RASSF2 RBPMS2 RCAN1 RGCC RHOU SCML1 SCRG1 SCRN1 SEC14L2 SEPTIN5 SGK1 SLC22A23 SLC25A18 SLC25A25 SLC31A2 SLC39A14 SMCO4 SP110 SRGN ST3GAL1 STAT5A STMN3 SYBU TIPARP TMEM43 TNFRSF10B TNFRSF21 TRAF5 TRNP1 UGCG UTS2B VCF1 VDR YTHDF1 ZDHHC14 ZMYND19
Column: 13045_2017_462_MOESM1_ESM.xlsx-Additional_file_3B-FOXO4

Paper: PMC5392969
